Paper: PMC4599794
Gene lists read by software from the paper's tables and supplementary files (Rummagene). Names were converted to human gene symbols, whatever the organism studied; row order is not kept.

Column: 12881_2015_236_MOESM4_ESM.csv--gene_name
Genes (1361): A2M, ABAT, ABCA6, ABCC9, ABHD3, ABHD4, ABL2, ACAT2, ACTA2, ACTC1, ACTL6A, ACTR6, ACVR2A, ACYP1, ADAM23, ADAMTS1, ADAMTS10, ADAMTS7, ADAMTSL4, ADAMTSL5, ADARB1, ADAT2, ADD2, ADGRD1, ADGRG6, ADRA2A, AFAP1, AFF2, AFG2A, AGPAT5, AK4, ALDH1B1, ALPK2, ALYREF, AMMECR1, ANGPT1, ANGPTL1, ANGPTL4, ANKH, ANKRD1, ANKRD28, ANKRD30B, ANKRD36, ANKRD36C, ANLN, ANP32E, ANPEP, APCDD1, APOBEC3B, APOD, APOLD1, AQP1, ARHGAP11A, ARHGAP11B, ARHGAP19, ARHGAP20, ARHGAP22, ARHGAP42, ARHGEF17, ARHGEF25, ARHGEF5, ARL6IP1, ARL6IP6, ARMC6, ARRDC3, ARRDC4, ARSA, ASF1A, ASF1B, ASPM, ASPN, ATAD2, ATAD5, ATF3, ATL1, ATOSB, ATP10D, ATP5IF1, ATP5MG, ATP6AP2, AUNIP, AURKA, AURKB, B3GNT5, B4GALT1, BAALC, BAIAP2L1, BAMBI, BARD1, BBOF1, BCAT1, BDKRB1, BDNF, BEX1, BEX4, BICC1, BLID, BLM, BMAL2, BMP6, BNC1, BORA, BPGM, BPNT2, BRCA1, BRCA2, BRI3BP, BRIP1, BTG2, BTN3A2, BUB1, BUB1B, BUB3, C18orf54, C1QBP, C1QTNF2, C1S, C1orf198, C2, C3, C4orf46, C5, C5orf46, CA12, CACYBP, CAD, CADPS2, CALCOCO1, CALHM5, CAP2, CAPG, CARD16, CARS2, CASP1, CASP2, CAVIN2, CBLB, CC2D2A, CCBE1, CCDC138, CCDC15, CCDC18, CCDC85A, CCN2, CCNA2, CCNB1, CCNB2, CCND2, CCNE2, CCNF, CCP110, CCPG1, CCT6A, CD109, CD200, CD274, CD55, CD9, CDC20, CDC25A, CDC25B, CDC25C, CDC26, CDC45, CDC6, CDC7, CDCA2, CDCA3, CDCA4, CDCA5, CDCA7, CDCA7L, CDCA8, CDCP1, CDH2, CDH6, CDK1, CDK2, CDK4, CDKN1A, CDKN2B, CDKN3, CDSN, CDT1, CENPA, CENPE, CENPF, CENPH, CENPI, CENPK, CENPL, CENPM, CENPN, CENPO, CENPP, CENPQ, CENPU, CENPW, CEP128, CEP15, CEP152, CEP192, CEP55, CEP83, CEP85, CEP97, CFAP20DC, CFAP418, CFLAR, CGAS, CH25H, CHAC2, CHAF1A, CHAF1B, CHEK1, CHMP2B, CHPF, CHRNA5, CIP2A, CIT, CKAP2, CKAP2L, CKS1B, CKS2, CLDN11, CLGN, CLN6, CLSPN, CMSS1, CNIH3, CNKSR3, CNN1, CNTLN, CNTRL, COA1, COA3, COL4A1, COL4A2, COL6A3, COLEC12, COMMD3, COMMD4, COMP, COPS6, COQ2, COQ3, CORIN, COX6C, COX7A1, CPAP, CPE, CPEB1, CPEB2, CPED1, CPNE2, CPNE8, CPS1, CRABP2, CREG1, CRLF1, CRYAB, CSE1L, CSF2RB, CSPG4, CST1, CTSC, CTSF, CTSL, CTTNBP2NL, CUBN, CUL4B, CUZD1, CXCL12, CXCL14, CYB5B, CYP7B1, DACT1, DAPK1, DARS2, DAZAP1, DBF4, DBF4B, DBI, DCLRE1A, DCLRE1B, DCN, DDAH1, DDIAS, DDR1, DDX39A, DDX60, DEPDC1, DEPDC1B, DEPP1, DEPTOR, DGLUCY, DHCR24, DHFR, DHRS7B, DIAPH3, DIPK1A, DIXDC1, DKC1, DKK2, DLGAP5, DMC1, DMPK, DMXL2, DNA2, DNAJB9, DNALI1, DNM1, DNMT1, DOC2B, DOCK10, DONSON, DPT, DRAM1, DSCC1, DSN1, DSP, DTL, DUSP1, DUSP4, DUSP5, DUT, DYNC2I2, DYSF, E2F7, E2F8, EBP, ECM2, ECT2, EDIL3, EDN1, EDNRA, EEF1E1, EEIG2, EFEMP2, EFHD1, EGR1, EHD3, EHD4, EIF4A2, EIF4A3, EIF4H, ELN, ELOVL2, ELOVL6, EME1, EMG1, EMILIN2, EMP2, EN1, ENAH, ENOSF1, ENPP1, ENPP4, EOGT, EPAS1, EPB41L3, EPDR1, EPHA3, EPHB1, EPHB2, ERCC6, ERCC6L, ERI2, ESCO2, ESPL1, ETNK2, ETS2, ETV4, EVI2A, EVI2B, EXO1, EXOSC2, EXOSC8, EXTL1, EZH2, F2RL2, FABP3, FABP5, FADS1, FAF1, FAM111A, FAM111B, FAM161A, FAM171B, FAM177A1, FANCB, FANCC, FANCD2, FANCE, FANCG, FANCL, FANCM, FANK1, FAR2, FASN, FASTKD4, FAT1, FAT4, FBL, FBXO16, FBXO32, FBXO43, FBXO5, FDPS, FEN1, FGF1, FGF5, FGF7, FGF9, FHL1, FIRRM, FJX1, FKBP5, FLG, FLVCR1, FMOD, FNBP1L, FNDC1, FNDC4, FNIP2, FOS, FOSB, FOSL1, FOXM1, FOXRED1, FRMD3, FRMPD4, FSTL3, FUCA1, FUS, FYB1, FZD3, FZD4, G2E3, GABARAPL1, GABBR2, GABRQ, GADD45B, GALM, GALNT5, GARRE1, GAS2L3, GAS6, GASK1B, GATA6, GATB, GBP5, GCNT4, GDF6, GEN1, GFPT2, GGH, GINS1, GINS2, GINS3, GINS4, GJA5, GJC1, GK, GLI3, GLRX, GLS, GMNN, GNA14, GOLGA8A, GOLGA8B, GON7, GPC4, GPD2, GPHN, GPR155, GPR63, GPSM2, GRAMD2B, GREB1L, GRIK2, GSAP, GSTM2, GSTM3, GTF2F2, GTF3A, GTSE1, GUCY1B1, GUSB, H1-1, H1-2, H1-3, H1-4, H1-5, H2AC11, H2AC12, H2AC14, H2AC15, H2AC16, H2AC17, H2AC18, H2AC20, H2AC21, H2AC4, H2AC6, H2AC8, H2AX, H2AZ1, H2AZ2, H2BC12, H2BC13, H2BC14, H2BC17, H2BC21, H2BC3, H2BC9, H3C1, H3C10, H3C11, H3C12, H3C13, H3C14, H3C2, H3C3, H3C7, H3C8, H4C1, H4C12, H4C13, H4C2, H4C3, H4C4, H4C5, H4C6, H4C9, HAPLN1, HASPIN, HAUS1, HAUS6, HAUS8, HDGF, HEG1, HEPH, HGF, HJURP, HK2, HLA-DMA, HLTF, HMBS, HMGA1, HMGA2, HMGB1, HMGB2, HMGB3, HMMR, HNRNPA1, HNRNPA2B1, HNRNPA3, HNRNPAB, HNRNPC, HNRNPD, HNRNPF, HNRNPH1, HNRNPM, HNRNPR, HOMER2, HOXA11, HOXA9, HOXB8, HOXB9, HOXC10, HOXC8, HPF1, HPRT1, HPS5, HROB, HSD17B6, HSD17B7, HSPB6, HSPB7, HSPB8, HSPG2, HTR1D, HTR1F, HTR2A, HTRA3, HUNK, HYLS1, ICAM1, ID3, ID4, IDH1, IER3, IFI44, IFI6, IFIT2, IFT56, IGF1R, IGF2, IGFBP3, IGFBP7, IHO1, IL17RE, IL1B, IL6, IL7R, INHBA, INMT, INSIG1, INTS2, INTS7, IQGAP3, IRAG1, IRAK3, ITGA11, ITGA8, ITGAV, ITGB2, ITGB3BP, ITGB8, ITGBL1, ITPR3, JAG1, JCAD, JCHAIN, KCND2, KCND3, KCNE4, KCNJ6, KCNJ8, KCNK6, KCNMA1, KCTD14, KCTD16, KCTD20, KDM5B, KIAA0040, KIAA0586, KIAA1191, KIAA1549, KIAA1958, KIF11, KIF14, KIF15, KIF18A, KIF18B, KIF20A, KIF20B, KIF22, KIF23, KIF24, KIF2C, KIF4A, KIF4B, KIFC1, KITLG, KLHL24, KNL1, KNSTRN, KNTC1, KPNA2, KRT18, KRT34, KRT7, KRTAP1-4, KRTAP1-5, LAMA2, LAMC1, LARGE1, LBH, LBR, LCP1, LDAH, LEP, LETM2, LGALS3, LGMN, LGR5, LHX8, LIF, LIG1, LIN7A, LIN9, LMCD1, LMNB1, LMNB2, LMO7, LMOD1, LPAR4, LPXN, LRIG1, LRP1, LRP12, LRP5, LRP8, LRR1, LRRC37A, LRRC37A2, LRRC37A3, LRRC8B, LRRCC1, LRRFIP1, LRRN3, LSM2, LSM6, LSS, LTBP2, LTBP3, LUZP2, LYPD6B, MAD2L1, MAD2L2, MAGI1, MAN2B2, MAP1LC3A, MAP3K5, MAP6, MASTL, MATN2, MBNL3, MCM10, MCM2, MCM3, MCM4, MCM5, MCM6, MCM7, MCM8, MCMBP, MCUB, MDC1, MEGF6, MELK, MFAP2, MFAP3L, MFAP4, MFAP5, MFGE8, MFRP, MGAM, MGARP, MGLL, MGME1, MGST1, MINDY2, MIOS, MIS18A, MIS18BP1, MIX23, MKI67, MLKL, MLPH, MMP1, MMP16, MMP3, MMS22L, MN1, MND1, MNS1, MOSPD2, MPHOSPH6, MPHOSPH9, MPP4, MPPED2, MRAP2, MRPL20, MRPL22, MRPL24, MRPL39, MRPL52, MRPS23, MRPS28, MRPS34, MRTO4, MSH2, MSH5, MSH6, MT-ND2, MT1A, MT1F, MT1M, MT1X, MTBP, MTFR2, MTHFD1, MTX2, MUC1, MVK, MYADM, MYBL2, MYEF2, MYH1, MYH2, MYL9, MYLK, MYO1E, MYOM1, MYOZ1, NAALADL2, NAP1L3, NASP, NAV2, NAV3, NCALD, NCAPD2, NCAPD3, NCAPG, NCAPG2, NCAPH, NCR3LG1, NDC1, NDC80, NDE1, NDP, NEGR1, NEIL3, NEK2, NEK7, NEMP1, NEMP2, NETO2, NEXN, NFATC2, NFIA, NFKBIZ, NFYB, NGDN, NHP2, NIBAN1, NIN, NIPAL2, NME1, NMNAT2, NOG, NOP16, NOTCH3, NOX4, NPM3, NPR3, NR2C2AP, NR2F1, NR4A1, NR4A2, NRG1, NRM, NSMCE4A, NUAK1, NUCKS1, NUDT21, NUDT5, NUF2, NUP107, NUP155, NUP160, NUP205, NUP35, NUP37, NUP54, NUP85, NUP93, NUSAP1, NUTF2, OARD1, OAS3, OCIAD2, OIP5, OLFML2B, OLR1, ORC1, ORC6, OSGEPL1, OSR2, OXTR, P4HA1, PADI2, PAG1, PAICS, PANK2, PAPPA, PAQR5, PARD3B, PARP1, PARP4, PARPBP, PAWR, PAX6, PAXIP1, PBK, PBX3, PCCA, PCDH7, PCDHB10, PCDHB11, PCDHB12, PCDHB13, PCDHB14, PCDHB15, PCDHB16, PCDHB2, PCDHB3, PCDHB4, PCDHB5, PCDHB7, PCDHB8, PCDHB9, PCED1B, PCLAF, PCMTD1, PCNA, PCYT2, PDE11A, PDE1A, PDE1C, PDE7B, PDGFA, PDGFC, PDK1, PDLIM5, PDLIM7, PDSS1, PEAK1, PEG10, PERP, PFAS, PGD, PGRMC2, PHF19, PHF5A, PHGDH, PHLDA1, PI16, PID1, PIGW, PIK3IP1, PIMREG, PIR, PITPNC1, PKD2, PKMYT1, PLAG1, PLAU, PLCL2, PLD1, PLEK2, PLEKHA2, PLEKHH2, PLK1, PLK4, PLOD2, PLPP4, PLSCR4, PLXND1, PM20D2, PMEPA1, PNRC1, POC1A, PODN, PODNL1, POLA1, POLA2, POLD1, POLD3, POLE, POLE2, POLG2, POLR1E, POLR1H, POLR3G, POP5, POP7, PPAT, PPIAL4A, PPIH, PPME1, PPP1R13L, PPP1R14A, PPP1R3C, PPP2R3A, PRC1, PRICKLE1, PRIM1, PRIMPOL, PRKAB2, PRKAR2B, PRKD1, PRKDC, PRLR, PRPF19, PRPF4, PRPH2, PRPS1, PRPS2, PRR11, PRSS12, PRSS23, PRUNE2, PRY, PSG2, PSG3, PSG5, PSG7, PSMA5, PSMA6, PSMB9, PSMC3IP, PSMC5, PSME2, PSRC1, PTBP2, PTCH2, PTCHD4, PTGER2, PTN, PTPN22, PTPRB, PTPRN, PTTG1, PXDC1, PXMP2, QDPR, RAB11FIP2, RAB18, RAB27B, RAB38, RAB7A, RABGGTB, RACGAP1, RAD51, RAD51AP1, RAD54B, RAD54L, RADX, RANBP1, RAP2B, RARB, RASD2, RASGRP1, RASGRP3, RASSF2, RBL1, RBM14, RBM24, RBMX, RCC1, RCL1, RCOR3, RDH10, RECK, RFC2, RFC3, RFC4, RFC5, RFLNA, RFWD3, RFX8, RGMB, RGS7BP, RHOJ, RIBC2, RIPK3, RIPOR2, RMI1, RNASEH2A, RNASEK, RNF103, RNF150, RNF168, ROR1, RPL22L1, RPL31, RPL39L, RPP25, RPP40, RPS14, RPS28, RRAS, RRM1, RRM2, RRM2B, RRS1, RTL3, RTL9, RTN4IP1, RTTN, RUMY2, RUMY4, RUSC2, RUVBL1, RUVBL2, S100A3, S100A4, SAAL1, SACK1D, SACS, SAMD3, SAMHD1, SAMTOR, SANBR, SATB1, SAV1, SCARA3, SCD, SCFD2, SCIN, SCLT1, SCML2, SCN9A, SCUBE3, SELENOH, SELENOI, SELENOM, SEMA3A, SEMA5A, SEPHS1, SERPINB2, SERPING1, SESN3, SETDB2, SEZ6L2, SFRP1, SFRP2, SFRP4, SFXN2, SGCG, SGK1, SGO1, SGO2, SH3BGRL, SH3PXD2A, SHCBP1, SHMT1, SHOX, SHROOM3, SIDT2, SIM1, SIMC1, SIPA1L1, SKA1, SKA2, SKA3, SKIL, SLC14A1, SLC18B1, SLC1A1, SLC1A2, SLC20A2, SLC22A23, SLC25A10, SLC25A13, SLC25A4, SLC25A5, SLC29A1, SLC38A5, SLC43A3, SLC6A15, SLC71A1, SLC7A1, SLF1, SLFN11, SLIT2, SLIT3, SLX4IP, SMC1A, SMC2, SMC3, SMC4, SMN1, SMS, SNRPA, SNRPC, SNRPD1, SNRPD2, SNRPD3, SORBS2, SORD, SORT1, SOX9, SPA17, SPAG5, SPC24, SPC25, SPDYE2, SPIN4, SPOCK1, SPRY4, SQOR, SRGAP1, SRGN, SRPX2, SRSF1, SRSF7, SSPN, SSRP1, SSU72L5, SSX2IP, ST3GAL1, ST8SIA2, STARD4, STAT1, STC1, STC2, STIL, STK26, STK38L, STMN1, STRIP2, STX12, STXBP1, SUPT16H, SUV39H1, SUV39H2, SVEP1, SVIL, SYNC, SYNE3, SYNPO2, TACC3, TAF9B, TAFA2, TAGLN, TARBP1, TAS2R19, TAS2R20, TAS2R31, TBC1D31, TBC1D32, TBX3, TCF19, TCP11L2, TECR, TENM3, TENT5C, TESK1, TFAM, TFAP2C, TFAP4, TFB1M, TGFBR3, TGM2, THNSL1, THNSL2, THOC1, TIAM2, TICRR, TIFA, TIMELESS, TIPIN, TK1, TLR3, TM4SF20, TMC7, TMEM106C, TMEM126A, TMEM154, TMEM171, TMEM203, TMEM255A, TMEM256, TMEM45A, TMEM47, TMEM71, TMEM97, TMEM9B, TMSB15A, TMT1A, TMTC1, TNFAIP6, TNFRSF10D, TNFRSF11B, TNFRSF19, TNIP3, TNPO2, TOB1, TOP2A, TOP6BL, TOPBP1, TOX, TP53I11, TP53INP1, TPD52L1, TPM2, TPRKB, TPX2, TRA2B, TRAF5, TRAIP, TRDMT1, TRERF1, TRIB2, TRIM28, TRIM59, TRIP13, TROAP, TSC22D1, TSC22D3, TSPAN2, TSPYL2, TTC27, TTF2, TTK, TUBA4A, TUBB4B, TUFT1, TXNIP, TYMS, TYRO3, UBE2E2, UBE2S, UBE2T, UBR7, UCP2, UHRF1, ULBP2, UMPS, UNC13A, UNG, UQCRC1, UQCRHL, URB2, USP1, USP13, UTP20, UTS2B, VAMP2, VAT1L, VCAN, VDR, VLDLR, VPS52, VRK1, VSIR, WDHD1, WDR12, WDR36, WDR54, WDR74, WDR76, WFDC1, WFS1, WNT2, WNT5A, WRN, WSB1, XG, XRCC2, YEATS4, YPEL5, ZFAND5, ZFPM2, ZGRF1, ZMAT3, ZNF215, ZNF367, ZNF536, ZNF610, ZNF724, ZNF726, ZNF730, ZWILCH, ZWINT, ZYG11A
